Paper: PMC8344683
Source: Rummagene, which extracts columns of genes from supplementary tables. Genes are given as human symbols even where the study used another organism, and not in the table's order.

Column: peerj-09-11892-s010.csv--name; peerj-09-11892-s010.csv--shared_name
Caption: on the file and obtained 39.111 points, ranking first, cluster-1 with 46 core genes (**Supplement File S10**)  Hub genes after clustering analyzed  Click here for additional data file
Genes (46): ALB, APP, CASP3, CCL2, CCL5, CCR5, CRP, CSF2, CXCL10, CXCL8, EGFR, ELANE, FGF2, FN1, HMGB1, ICAM1, IFNB1, IFNG, IL10, IL18, IL1A, IL1B, IL2, IL3, IL5, IL6, INS, IRF3, JUN, MAPK14, MIF, MMP2, MMP9, NFKB1, NOS2, PTGS2, RELA, SRC, TGFB1, TLR2, TLR3, TLR4, TLR5, TNF, TP53, VEGFA

Column: peerj-09-11892-s009.tsv--node1
Caption: Protein-Protein interaction analysis by STRING  Click here for additional data file
Genes (100): ABCB1, ACTN4, AGER, AIFM1, ALB, APP, AQP1, AQP5, B2M, BAX, BCL2, CALCA, CAMP, CASP3, CCL2, CCL4, CCL5, CCR5, CD209, CD55, CLEC4A, CRP, CSF2, CXCL10, CXCL11, CXCL8, CXCR3, DEFA1, EGFR, ELANE, EZR, F2, F2RL1, FGF2, FN1, FYN, GHRL, GLUL, HIF1A, HMGB1, HSPA1A, HSPD1, ICAM1, IFITM3, IFNA1, IFNB1, IFNG, IFNGR1, IL10, IL18, IL1A, IL1B, IL2, IL2RA, IL3, IL5, IL6, IL9, INS, IRF3, ISG15, ITGA5, JUN, KLF2, KNG1, MAPK14, MBL2, MIF, MMP2, MMP9, MRC1, NEU1, NFE2L2, NFKB1, NOS2, PIK3CB, PIK3CG, PLAU, PLCG1, PRKCD, PTGS2, PTK2, PTPN11, PTPRA, PTPRB, RELA, RHOA, RIPK3, SIGMAR1, SOD1, SOD2, SRC, TGFB1, TLR2, TLR3, TLR4, TLR5, TNF, TP53, VEGFA

Column: peerj-09-11892-s009.tsv--node2
Caption: Protein-Protein interaction analysis by STRING  Click here for additional data file
Genes (98): ALB, APP, AQP1, AQP5, B2M, BAX, BCL2, CALCA, CAMP, CASP3, CCL2, CCL4, CCL5, CCR5, CD209, CD55, CLEC4A, CRP, CSF2, CXCL10, CXCL11, CXCL8, CXCR3, DEFA1, EGFR, ELANE, EZR, F2, F2RL1, FGF2, FN1, FYN, GHRL, GLUL, HIF1A, HMGB1, HSPA1A, HSPD1, ICAM1, IFITM3, IFNA1, IFNB1, IFNG, IFNGR1, IL10, IL18, IL1A, IL1B, IL2, IL2RA, IL3, IL5, IL6, IL9, INS, IRF3, ISG15, ITGA5, JUN, KLF2, KNG1, MAPK14, MBL2, MIF, MMP2, MMP9, MRC1, NEU1, NFE2L2, NFKB1, NOS2, PIK3CB, PIK3CG, PLAU, PLCG1, PRKCD, PTGS2, PTK2, PTPN11, PTPRA, PTPRB, RELA, RHOA, RIPK3, SFTPB, SOD1, SOD2, SRC, TGFB1, TLR2, TLR3, TLR4, TLR5, TNF, TP53, TTR, VEGFA, XBP1

Column: peerj-09-11892-s003.csv--Gene_Symbol
Caption: total of 107 genes related to pulmonary microvascular leakage caused by H1N1 (Table 1, **Supplement File S3**)  Pulmonary microvascular leakage caused by H1N1 related genes from GeneCards  Click here for additional data file
Genes (105): ABCB1, ACTN4, AGER, AIFM1, ALB, APP, AQP1, AQP5, B2M, BAX, BCL2, CALCA, CAMP, CASP3, CCL2, CCL4, CCL5, CCR5, CD209, CD55, CLEC4A, CRP, CRYAA, CSF2, CXCL10, CXCL11, CXCL8, CXCR3, DEFA1, EGFR, ELANE, EZR, F2, F2RL1, FGF2, FN1, FYN, GHRL, GLUL, HIF1A, HMGB1, HSPA1A, HSPD1, ICAM1, IFITM3, IFNA1, IFNB1, IFNG, IFNGR1, IL10, IL18, IL1A, IL1B, IL2, IL2RA, IL3, IL5, IL6, IL9, INS, IRF3, ISG15, ITGA5, JUN, KLF2, KNG1, MAPK14, MBL2, MIF, MMP2, MMP9, MRC1, NEU1, NFE2L2, NFKB1, NOS2, PIK3CB, PIK3CG, PLAU, PLCG1, PRKCD, PTGS2, PTK2, PTPA, PTPN11, PTPRB, RELA, RHOA, RIPK3, SFTPB, SGPL1, SIGMAR1, SOD1, SOD2, SRC, TGFB1, TLR2, TLR3, TLR4, TLR5, TNF, TP53, TTR, VEGFA, XBP1

Column: peerj-09-11892-s011.tsv--search_term; peerj-09-11892-s011.tsv--match_term; peerj-09-11892-s011.tsv--gene
Caption: Drug acting on 47 hub gene  Click here for additional data file
Genes (42): ALB, APP, CASP3, CCL2, CCR5, CRP, CSF2, CXCL10, CXCL8, EGFR, ELANE, FGF2, FN1, HMGB1, ICAM1, IFNG, IL10, IL18, IL1A, IL1B, IL2, IL3, IL5, IL6, INS, JUN, MAPK14, MMP2, MMP9, NFKB1, NOS2, PTGS2, RELA, SRC, TGFB1, TLR2, TLR3, TLR4, TLR5, TNF, TP53, VEGFA
